Paper: PMC10801957
Gene lists read by software from the paper's tables and supplementary files (Rummagene). Names were converted to human gene symbols, whatever the organism studied; row order is not kept.

Column: 12917_2024_Article_3878.nxml-Table_2-Gene_name
Genes (7): SLC6A1, GAD2, GATA3, TBX21, IL4, HPRT1, IL2
